Paper: PMC11302709
Gene lists read by software from the paper's tables and supplementary files (Rummagene). Names were converted to human gene symbols, whatever the organism studied; row order is not kept.

Column: nihpp-2024.07.18.24310640v1.nxml-Table_2-Gene
Genes (12): PCDH19 DMD PCDH11X PABPC1L2A HTR2C TXLNG ASB11 ENOX2 HDAC8 ASB9 PDHA1 FGF13

Column: media-1.xlsx-Summary_XWASresults_MalesHemi_A-Gene; media-2.xlsx-Summary_XWASresults_MalesHemi_A-Gene
Genes (11): HTR2C ASB9 TXLNG ENOX2 PCDH19 HDAC8 ASB11 PCDH11X PABPC1L2A PDHA1 DMD

Column: media-3.xlsx-Summary_XWASresults_MalesHemi_A-Gene
Genes (11): TXLNG ASB9 PABPC1L2A DMD PCDH19 HDAC8 ASB11 PIGA PDHA1 ENOX2 HTR2C

Column: media-4.xlsx-All-ensg
Genes (89): CNKSR2 DDX53 EIF1AX GPRASP3 RBMX2 TIMM8A PABPC1L2A SRPX2 CDKL5 PCDH19 RAB40AL PIGA ASB9 MBTPS2 RAI2 RS1 ARMCX2 KLHL34 ACE2 MAP3K15 OR13H1 NAP1L2 MOSPD2 ZRSR2 MAP7D2 PABPC1L2B DMD SH3KBP1 TAB3 GLRA2 OFD1 FANCB ZNF280C REPS2 TCEANC TXLNG RAB9A TCEAL2 GPRASP2 BCLAF3 PTCHD1 CA5B SCML1 TRAPPC2 MAGEB17 SYAP1 ARMCX1 HTR2C ZMAT1 ARMCX6 AIFM1 PHEX S100G EGFL6 BEX5 ARMCX5 GRPR ARHGAP36 YY2 GEMIN8 NHS PLS3 CLTRN BMX PIR IGSF1 PDHA1 PRPS2 ENOX2 RBBP7 GPR119 TNMD AP1S2 HDAC8 TSPAN6 SCML2 APLN ARMCX3 PHKA2 CBLL2 CTPS2 PPEF1 RAB33A ELF4 GPM6B VEGFD ASB11 GPRASP1 TMSB15A

Column: media-4.xlsx-All-symbol
Genes (90): CDKL5 BCLAF3 AIFM1 ZMAT1 RAI2 ARMCX6 TMSB15A EGFL6 PLS3 TSPAN6 ASB11 SRPX2 S100G RBBP7 FANCB PCDH19 OR13H1 PIR RAB40AL TXLNG CLTRN MBTPS2 KLHL34 TNMD RBMX2 GEMIN8 GRPR MAP3K15 TAB3 CBLL2 MOSPD2 SYAP1 GLRA2 ARMCX3 OFD1 NAP1L2 ASB9 ZRSR2 DMD BEX5 VEGFD HTR2C MAP7D2 RAB9A ZNF280C YY2 ACE2 GPRASP1 TIMM8A NHS APLN TCEAL2 PTCHD1 PHKA2 PABPC1L2A MAGEB17 EIF1AX CNKSR2 AP1S2 TRAPPC2 GPM6B DDX53 GPR119 SCML1 TCEAL6 PHEX REPS2 ARHGAP36 ENOX2 ARMCX2 IGSF1 TCEANC GPRASP2 RAB33A ARMCX1 BMX CA5B SH3KBP1 CTPS2 PABPC1L2B PDHA1 ELF4 SCML2 GPRASP3 HDAC8 PIGA ARMCX5 PRPS2 RS1 PPEF1

Column: media-4.xlsx-Males-ensg; media-4.xlsx-Males-symbol
Genes (27): RAB9A ACE2 TCEANC CA5B RAI2 PIR GEMIN8 TSPAN6 EGFL6 BMX OFD1 GRPR FANCB TNMD PRPS2 GLRA2 ASB11 GPM6B PIGA ZRSR2 ASB9 VEGFD MOSPD2 PCDH19 CLTRN TRAPPC2 SRPX2

Column: media-4.xlsx-FemalesAllAlleles-ensg; media-4.xlsx-FemalesAllAlleles-symbol
Genes (27): PIGA APLN ARHGAP36 ZNF280C TXLNG CLTRN RAB33A HTR2C ENOX2 REPS2 SCML1 ZRSR2 CA5B ASB11 CTPS2 SYAP1 AP1S2 NHS RBBP7 OR13H1 RBMX2 AIFM1 RAI2 GRPR MAGEB17 S100G GPR119

Column: media-4.xlsx-Both_MalesHemi_FemalesAll-ensg; media-4.xlsx-Both_MalesHemi_FemalesAll-symbol
Genes (20): EIF1AX RS1 YY2 SCML2 PTCHD1 PPEF1 RAI2 CBLL2 MBTPS2 MAP3K15 BCLAF3 HDAC8 PDHA1 PHEX CDKL5 MAP7D2 SH3KBP1 SCML1 DDX53 PHKA2

Column: media-4.xlsx-Meta_MalesHemi_FemalesAll-ensg
Genes (49): DDX53 HDAC8 GRPR PCDH19 TNMD ARMCX1 OR13H1 ARMCX2 NAP1L2 PABPC1L2B AIFM1 TCEAL2 ELF4 TMSB15A IGSF1 ARMCX6 GPR119 ARMCX5 ZMAT1 TSPAN6 TIMM8A CNKSR2 BEX5 DMD RAB33A AP1S2 ARHGAP36 RAB40AL PTCHD1 SRPX2 TAB3 S100G ZRSR2 PABPC1L2A MBTPS2 PHEX APLN PLS3 RBMX2 GPRASP2 HTR2C GPRASP1 YY2 ARMCX3 KLHL34 CBLL2 ZNF280C GPRASP3 ENOX2

Column: media-4.xlsx-Meta_MalesHemi_FemalesAll-symbol
Genes (50): PLS3 TSPAN6 TCEAL2 IGSF1 MBTPS2 AP1S2 AIFM1 TNMD YY2 RBMX2 TIMM8A DDX53 BEX5 HDAC8 ARHGAP36 SRPX2 ZMAT1 TMSB15A S100G CBLL2 NAP1L2 ARMCX5 ARMCX1 GPR119 PHEX ARMCX6 PTCHD1 ARMCX2 RAB40AL ELF4 GPRASP1 ZNF280C TAB3 OR13H1 GRPR GPRASP3 HTR2C PABPC1L2A KLHL34 CNKSR2 PABPC1L2B RAB33A PCDH19 ARMCX3 DMD ZRSR2 APLN ENOX2 TCEAL6 GPRASP2

Column: media-5.xlsx-in-gene-symbol
Genes (1145): APBA2 ARHGAP11B USP7 BBS4 BICRA USP9Y TBL1XR1 DMD MYO9B HNRNPR PARD3B PCDHA3 MSL2 FABP5 KDM6B CAMK2A ADGRL1 AP2M1 ADSL PYHIN1 CNTN4 ESR2 XPC GALNT14 GLRA2 KLF7 EFR3A SYAP1 DSCAM MEMO1 SIN3A MYO1E SLC25A39 NOVA2 CGNL1 CHD7 OTUD7A GRM7 MTHFR MED13 DUSP15 CNTNAP3 CACNB2 NFE2L3 SYN2 RASSF5 ZNF774 DLL1 ASB14 AGO2 KDM2B AHDC1 CACNA1C SLC7A7 GRIP1 CLN8 PCM1 CDK8 RBBP5 LMX1B RAI1 EHMT1 ZNF713 SH3RF1 NEGR1 PCDHA4 NLGN3 SLFN5 MRTFB PRKCB MTF1 MAOA WWOX LEO1 BRD4 CSDE1 DPP3 OPHN1 TBC1D31 SYP RALGAPB SLC23A1 DYNC1H1 MCM6 FHIT GNB1L ADSS2 CSNK1E KMT5B CYFIP1 TAF1C DPYSL2 FRG1 VIL1 KCNC2 TRIM8 PITX1 DYDC1 JARID2 CADPS2 ARID1B YWHAZ CD99L2 SNAP25 PHF7 WDR5 SON SYBU GABRA3 NFIA YEATS2 CADPS AGMO CASK SF3B1 ALDH5A1 AGO4 SYT1 SRSF11 JMJD1C ATP2B2 PHLPP1 MARK2 IRF2BPL MBD3 RAD21L1 MTSS2 SPEN DYDC2 SPRY2 RPL10 TNS2 HRAS NSMCE3 SCN8A ADCY3 GIGYF1 DDX23 SATB1 CYP11B1 HS3ST5 PRKDC RHEB SMARCA2 SNX14 ATRX SLC1A2 BRINP3 SHANK3 SMAD4 ZBTB20 CACNA1I DHCR7 PRODH BRCA2 TSHZ1 MBD5 SRCAP SCP2 NR1D1 GRIN1 HCFC1 ATP6V0A2 EN2 PAK1 AGAP2 GPC5 FXN CCNK EP400 CDK13 ACTN4 CX3CR1 GABRB2 HLA-A ACTB TSPOAP1 SCN1A UNC80 UBE3C PRKD1 METTL26 DNMT3A TSPAN17 GABRG3 RAB39B USH2A LRFN2 POGZ PAX5 SRRM2 SCGN NAA15 GRIN2A UNC79 GAS2 UPF3B ZBTB21 LRP1 SLC22A9 DST POLR2A OR2T10 KIF1A TBC1D5 PHF8 C4B ARF3 SOX5 TRIP12 CDH2 OR1C1 HERC1 MAP4K4 CDH11 VPS13B PDE3B SCAF4 TNPO3 NSD1 FAT1 TEK NLGN4X GALNT13 SCN2A ZNF711 KNG1 NAV3 KIF13B PCDH11X SH3RF3 UBR5 MCM4 CHST2 SMURF1 OTX1 POLA2 PRPF8 CDK16 MAPK8IP1 ZNF804A CHRNA7 LILRB2 MCPH1 PAH DPYSL3 CUX2 CIB2 CEP290 WNT1 PATJ SLC24A2 DVL3 PEBP4 MAOB TFB2M ARID2 MYH4 LHX2 KCNA2 XPO1 VASH1 SLC4A10 PHF14 CHKB PPP2R1B CHD1 ACTL6B RAD21 APH1A HTR3A YWHAE GRID2 LMTK3 TCEAL1 CACNA2D1 PCDHA5 ACE OR2M4 POMT1 CSMD3 TBX1 ANK2 STAG1 LRRC4 NCKAP1 SLC9A6 CDH9 ANKRD11 GLIS1 LEMD3 NTRK1 HYDIN ZNF827 HSD11B1 HNRNPD TMEM134 ZFYVE26 TRIM23 COL28A1 IKZF1 PON1 NUAK1 CACNA1H ZC3H11A SPTBN1 CACNA2D3 MYLK LAMB1 CDC42BPB AZGP1 GNAS NR4A2 HERC2 PXDN PHRF1 RAB2A SCAF1 ADORA2A SKI NIPA1 DYRK1A PLXNA4 DLG4 ZNF385B RNF38 ADA TAF4 USP9X SMARCA4 TCF4 AGO3 SLC45A1 SPP2 TRIM33 RPH3A MYT1L NFIX ENPP1 WNK3 ADORA3 DHX9 YTHDC2 HTR1B SCN4A ALDH1L1 DIP2A TRPC6 NTRK3 LRP2 PC CORO1A PNPLA7 NCAPH2 ANP32A RAPGEF4 PRUNE2 PTGS2 NIPBL FCRL6 TNRC6B LRRC1 KCNQ3 MAP1A CNTNAP4 SLC27A4 CAMTA2 KIF5C PHB1 EPPK1 CSNK1G1 LNPK CTCF PABPC1 CPZ FGF14 PTPN4 AP1S2 MYO5C FGFR1 SATB2 SLC25A27 KIAA0232 EPHB1 KMT2E GTF2I WDFY3 RORB SLITRK2 CACNA1E CDK19 KAT6B WDR26 ITPR1 INTS6 DGKI PIK3CA CADM2 RSRC1 NINL KMT2A CTNNB1 DOCK1 HOMER1 HCN1 FRMPD4 BTRC ZNF462 MUC4 OXT CHD2 CELF6 ZC3H4 CHD8 CDKL5 PCDHA11 MBD1 PLPPR4 AMPD1 NAALADL2 PHIP DNAH17 MYO16 SOX6 PAK2 MIB1 TMEM39B SRGAP3 RANBP17 C12orf57 PPP1R9B DRD1 NUP155 KDM4C SLC6A4 RBFOX1 WWP1 ABL2 MBD4 EPC2 NACC1 KAT2B BCL11A KMT2C LDLR KDM3A NAA10 CUL7 AGTR2 NEO1 TSHZ3 CACNA1F CAT MSL3 SLCO1B3 FOXP2 TBC1D23 HTR3C CHD3 EBF3 ASXL3 SDC2 DIP2C PCCB ZNF517 MAST3 TUBGCP5 CHAMP1 MED23 NR3C2 TGM1 YWHAG CELF2 SLC6A3 DCC CACNA1G CNKSR2 TBR1 PLN FLNA DEPDC5 PSMD12 HECW2 CHRNB3 CNTN3 MAPT TRIO DLG2 PHF21A PTK7 DLX3 DOCK4 H4C11 SNX5 NF1 EP300 PCDHA6 RIMS1 SETDB1 SHANK1 HDAC8 KCNMA1 SOS2 PTPN11 DMXL2 MFRP SYN1 PLXNA3 ZMIZ1 SEZ6L2 TOP2B ITGB3 CACNA1D CDH22 TCF20 BRAF CTNNA2 BRSK2 TRPM6 LZTR1 POMGNT1 TBCEL ERG BAZ2B HNRNPU REEP3 KLF16 CLTCL1 ABCE1 ADK PAFAH1B2 GRIA1 NAV2 NLGN2 FRK PTPRC TM9SF4 CUX1 SORCS3 VDR SLITRK5 MARK1 ASMT INPP1 CCIN STYK1 RAB43 NDUFA5 ZSWIM6 BAIAP2L1 KCND2 GALNT8 TSC1 KATNAL2 STXBP1 BCORL1 SYNGAP1 USP15 GABRA4 DDC DDX53 ANKRD17 SNCAIP MBOAT7 CAPRIN1 ZMYM2 ITGA8 UNC13A BCKDK PCDHA9 NEXMIF BIRC6 NRXN3 CSNK2A1 SLC22A15 CSMD1 FBXO11 GRIK4 ST7 TRPM1 TRRAP H4C3 ARHGEF2 ZNF548 LZTS2 ADCY5 MEIS2 STX1A ZNF18 VSIG4 SOD1 POU3F3 SYNJ1 PACS1 PCDHA2 SLC29A4 CA6 CLCN4 CREBBP RLIM GPHN UBN2 ELAVL2 DOCK8 PCDH9 GGNBP2 PCDH19 TSC2 SYT17 MINK1 PSMD6 KDM6A SETD5 CNGB3 NRXN2 CEP135 CHD9 CNTNAP5 FBN1 PCDHA10 CYP27A1 H4C5 C15orf62 PPM1D MNT OFD1 TBCK SGSM3 CUL3 CSNK2B EXOC6 SPARCL1 FBXO33 TBL1X DRD3 IGF1 KDM5A SUPT16H PJA1 GIGYF2 WASF1 NFIB ANKS1B CHMP1A CTNNA3 MDGA2 CECR2 CD276 GBE1 CACNB1 ACY1 DLX6 FOXP1 SLC35G1 TTN PDK2 VWA7 NXF1 PRICKLE2 CPEB4 RAB11FIP5 CC2D1A GRIA3 KIZ NTRK2 RORA CMPK2 GABRG2 PEX7 IQGAP3 LAS1L SYNCRIP SPAST SMARCC2 CAMK4 VEZF1 ATP1A3 FBXL13 ALDH1A3 PIK3CG SLC7A3 TRAPPC6B CAMK2B UIMC1 KCNK7 NCKAP5 CPSF7 AUTS2 SET TMLHE IL1R2 CARD11 SETDB2 TSLIG3C SSRP1 DMPK MED13L RPS6KA2 EPHB2 TANC2 TLE3 SLC9A9 ABCA7 FGA TCF7L2 LRFN5 KDM2A HIVEP2 APBB1 TRIM32 SNTG2 UNC5D RFX4 IQSEC2 PTPRT TSPAN7 HLA-G ST8SIA2 HECTD4 TRAF7 NIPA2 PCDHA12 YY1 TM4SF20 AHNAK PCDHA1 PIK3R2 CACNG2 PDCD1 EIF3G KCTD13 PLXNB1 P4HA2 HIVEP3 EEF1A2 CEP41 KCNJ10 ANXA1 EXOC3 ZNF559 SASH1 NUP133 KCNQ2 PTDSS1 PCDHAC2 ELOVL2 UPF2 PCDHAC1 GUCY1A2 NPAS2 KDM1B MSR1 PPP2R5D SCN9A TDO2 DLG1 PCDHA7 PLCB1 H1-4 PSMD11 RPS6KA3 UBE2H NCOR1 CD38 RUNX1T1 DENR AVPR1A CNOT3 FBXO40 CHRM3 TRAPPC9 TRAPPC2L AGAP1 ELP4 ZNF626 ZBTB18 PHF2 SENP1 PCCA NXPH1 DPP10 CNTN6 HLA-DPB1 HUWE1 H2BC11 EPHA1 TRPC5 ARX SLC6A1 SGSH TET3 KPTN SLC6A8 AGBL4 KCNJ15 MEF2C PRICKLE1 KCNS3 AFF2 SMG6 RNF135 MET GFAP LRRC4C UBAP2L PLCD4 CHM CADM1 CTR9 SLC25A12 SETD1A AGO1 PHF12 CDH10 CIC FABP4 CCNG1 ATP1A1 ANK3 DAGLA KANK1 SCFD2 PCDH10 SRSF1 ZBTB16 MAP1B CNOT1 MYO5A HNRNPK HNRNPH2 PREX1 CMIP NBEA CNTN5 KRT26 EXOC5 DLGAP2 TRPM3 PER2 STK39 GNB2 RIMS2 SYCE1 ASAP2 POLR3A ABCA10 SLC12A5 CCDC88C CLIP2 AGAP5 SLC7A5 KCNH5 BRWD3 INTS1 SRPRA SND1 CASKIN1 PACS2 NUDCD2 BTAF1 CAPN12 ZNF292 NR2F1 CERT1 RIMS3 ARHGEF10 PPFIA1 SEMA5A GABRB3 KDM4B PCDH15 CACNA1B PLAUR TAOK1 AKAP9 ALG6 SHANK2 HDAC4 LAMA1 DLGAP3 CNR1 ABAT GALNT2 FAM47A SLC1A1 EMSY OCRL DRD2 PRKAR1B ARHGEF9 PPP3CA TAF1 CASZ1 SETD2 SMC3 TAF6 IMMP2L CYLC2 PCLO ESRRB PSD3 CLASP1 SAE1 ZWILCH DDHD2 WAC CTTNBP2 DIPK2A PBX1 MLANA ROBO2 TM4SF19 OR52M1 KIRREL3 ARHGAP5 RAC1 MEGF10 PTBP2 HLA-B SHOX HACE1 LRBA G3BP2 SMC1A ETFB PPP5C CDON NKX2-2 GPD2 USP45 TSPAN4 NRCAM KAT6A KDM5C CDK5RAP2 DEAF1 DLGAP1 PCDHA13 NSD2 DNER SBF1 QRICH1 MED12L EGR3 GRID1 IL1RAPL2 GRIA2 TERB2 SLC35B1 CNTNAP2 GRB10 NLGN4Y CBX1 PER1 MSRA DMWD KDM3B ICA1 CDH13 CELF4 ADNP FAN1 CCDC91 PRR12 UBR1 TBX22 GRIN2B PTEN DDX3X GRIK3 MSX2 ABCA13 THRA GNAI1 MUC12 KIAA1586 ACHE EIF4G1 NRXN1 ERMN ITSN1 LIN7B EXOC6B HEPACAM PTPRB CTNND2 IL1RAPL1 ARHGAP32 MAPK3 RELN DPP4 DNAH3 ERBIN ATP10A SETBP1 GATM MYCBP2 MYH10 ARNT2 AMT OXTR ZMYM3 TAOK2 TTI2 MAGEL2 WDFY4 SLC38A10 PHF3 FGF13 DAPP1 RFX3 USP30 CCT4 RHOXF1 BCAS1 NTNG1 HNRNPUL2 KCND3 AR SYNE1 PCDHA8 GRIK2 GPR37 KANSL1 GRIK5 GRK4 AHI1 AP2S1 PDE1C RGS7 PAPOLG TECTA RNF25 LDB1 TPO PRKD2 ADRB2 MAP4K1 GABBR2 KRR1 BST1 CACNA1A PLEKHA8 PDZD8 TNRC6C THBS1 MSANTD2 GALNT10 RFX7 MYH9 ILF2 MEGF11 GPC6 DHX30 HNRNPF STXBP5 GSTM1 SETD1B PAX6 CCSER1 PRR14L ECPAS TOP3B DPYD NLGN1 NTNG2 GPX1 VAMP2 SIN3B NPFFR2 ELAVL3 ASTN2 RBM27 EIF4E DNAH10 MBD6 DLX2 LEP GLO1 PRKCA DOLK HLA-DRB1 SIK1 FBRSL1 MACROD2 ATP2B1 PPP2CA HMGN1 KDM5B TFE3 POT1 RERE UBE3A EXT1 GPR85 PTCHD1 PPP1R1B DISC1 KATNAL1 CDH8 FMR1 TERF2 ELP2 XRCC6 P2RX5 GPC4 BICDL1 GDA ZMYND11 KLHL20 MKX VPS54 SAMD11 ZBTB7A TET2 CPT2 HOXA1 DIXDC1 RIT2 ZMYND8 MECP2 KIF14 KCNB1 MACF1 MYOCD NRP2 GRM5 RALA MTOR SERPINE1 ASPM BACE1 TLK2 PRPF39 KHDRBS2 NCOA1 HDLBP KCNC1 FEZF2 DPP6 AVPR1B PRKN GRID2IP ASH1L FOXG1

Column: media-5.xlsx-in-ensembl-id
Genes (1141): FBXO40 PLCB1 KDM4C MSANTD2 PCDHA2 USP7 ARHGEF10 PCDHA12 ALDH5A1 SLC23A1 GPX1 LRP2 SMARCC2 PACS2 PRKAR1B GRIK2 ZNF559 ATP2B2 UPF3B ARHGEF9 STAG1 FAM47A CLN8 NAV2 PAH CDK13 SEZ6L2 GNAS FBXO33 SRSF1 RHEB PCDHAC1 AP1S2 PHIP DLG4 LRRC4 SMARCA4 NFIB NFIX SYNJ1 ESR2 MACF1 OPHN1 CACNB2 EXT1 NBEA NR3C2 PCDHA7 IGF1 DOCK4 MYOCD ARHGAP5 SPRY2 DISC1 FEZF2 BRD4 SETDB1 KLF7 AFF2 PLXNA3 SETBP1 INTS6 GRIA1 KANSL1 PIK3CG SBF1 ASAP2 POMT1 PHB1 RPS6KA2 MLANA SLITRK2 ABCA7 GRIN2B GALNT2 ZNF18 PSD3 SNTG2 NACC1 PCDHA11 MSL3 PSMD6 MAGEL2 RPH3A ELAVL2 AHI1 TRRAP MYO16 SH3RF3 PRKCB HLA-DRB1 YWHAE MSL2 GRID1 CASZ1 DLG2 KCNH5 MYO5C TMEM134 KCNMA1 CDK16 CD38 BBS4 WNT1 CASK TBX1 HDAC8 IMMP2L DDX23 KCNJ15 CDH9 LEO1 CHD2 ATP10A PACS1 ZMIZ1 NCAPH2 DDX3X RANBP17 PHLPP1 PSMD12 PITX1 MACROD2 AMT KCNB1 CEP290 BRAF SUPT16H KAT6A TSPAN4 TCF4 KIF1A DAGLA GGNBP2 EP300 KRT26 ACHE ZBTB16 LAMA1 ASXL3 HNRNPU GPD2 CTCF TRIM33 WNK3 CNTNAP2 XPO1 DIP2A PPP1R9B GRK4 LILRB2 CNTN6 ZMYM3 PCDHA10 CEP41 PRICKLE1 CSDE1 SLC29A4 CDH11 USP45 IL1R2 CHAMP1 SMC1A PTGS2 POU3F3 TANC2 DYRK1A ADK LDB1 SON GRIK3 WAC CSNK2A1 CHD1 SGSM3 CUX1 CHM TPO ATP6V0A2 CNKSR2 PCDHA6 HNRNPF ICA1 ADSS2 ADCY5 ADNP CC2D1A KCNQ3 SERPINE1 CCT4 RAD21L1 PRKCA CSNK1E YY1 SNAP25 NLGN2 ZNF626 SYNE1 SETD1B ABAT AGO1 CUL7 CDK8 PTPRC CLIP2 DLX3 GBE1 ANP32A ANKRD11 SLCO1B3 ARF3 NSD2 CDK19 RORA HTR1B PCM1 SETDB2 UBR5 NPAS2 TRIM8 KDM4B AVPR1A TSHZ1 ECPAS RAC1 WDR26 DRD1 SCGN OXT GNB2 ADORA2A NSD1 NIPA1 PARD3B IKZF1 CMPK2 GUCY1A2 TAF4 MEMO1 CTTNBP2 NR4A2 PCLO TRAPPC9 TNPO3 SF3B1 CYP27A1 PC NTRK2 TDO2 ARID1B MAPT ZC3H4 TSPOAP1 SLITRK5 SLC45A1 UBE2H GRIA2 UBE3A SPEN PPP1R1B PCDH10 DNAH3 BRCA2 CACNA1H GABRA3 ZMYM2 CPSF7 RNF135 CACNA2D1 AGO4 ASPM PHF21A SRGAP3 PIK3R2 UBR1 NOVA2 CACNA2D3 ERG APBB1 LEP DLGAP3 NRXN2 KIAA1586 SCAF1 NUDCD2 TCF20 KANK1 TRPM6 NTRK3 DHX30 ACTB KAT6B HSD11B1 MAPK8IP1 ELP2 ROBO2 KATNAL1 CDH10 VPS13B EXOC5 SLC25A39 HNRNPK ZNF711 CACNG2 CA6 CAPRIN1 ZSWIM6 PHF14 PATJ GRID2IP MED13 ZNF774 TMLHE SAE1 CCSER1 HRAS SGSH KCNC1 STXBP5 EGR3 ZBTB20 SOD1 NRCAM AP2M1 ZNF713 SETD2 MAOA GLO1 HCFC1 PDZD8 IL1RAPL1 OR2T10 NLGN4X CCNG1 TAF1C SLC12A5 ANKRD17 CACNA1D KNG1 ARHGEF2 VSIG4 SCFD2 NFIA TTN RAI1 VWA7 CSMD3 FGF13 CNTNAP4 CYP11B1 CACNA1F GABRG3 CACNA1A ATP1A3 CNOT1 PCDH15 MCM4 BST1 ITGB3 CNOT3 LAS1L TET3 YWHAZ MINK1 CDH8 EIF4E NAALADL2 SET PAK1 MIB1 KIRREL3 RNF38 LMTK3 ZWILCH KDM2B VIL1 PTDSS1 DPP4 MYO1E MSRA NCKAP5 TBCK USP9Y TOP3B NUP155 LZTS2 NKX2-2 MCM6 EXOC6B BRSK2 CGNL1 CDH13 ASB14 NTNG2 EFR3A JARID2 PRKD1 RIMS1 TFB2M BAZ2B CACNA1G NAA10 FRMPD4 PCDH19 NCKAP1 ASTN2 PJA1 TRIM32 SMAD4 OR1C1 CNTNAP5 ADORA3 SPARCL1 LRBA NTNG1 ZBTB21 SHOX TET2 KCNQ2 DRD3 SYT17 ZNF517 OTUD7A RAB2A PBX1 MAP4K4 CLTCL1 SETD1A SPTBN1 YEATS2 CTR9 NRXN3 KHDRBS2 SOS2 AGO2 LRRC1 AGAP2 PHF3 CACNA1B DEAF1 ITSN1 CDK5RAP2 BAIAP2L1 EMSY HACE1 PER2 GALNT10 MARK2 GABRB2 H4C5 KLHL20 DPYSL2 PTEN ITPR1 EHMT1 MBD1 FAT1 SYNGAP1 KDM6A PCDHA13 MBD3 GDA NUAK1 PCDHA4 PRKN MBD6 CTNNA2 DPYD SSRP1 MYCBP2 SENP1 MBOAT7 FMR1 PLXNB1 SLC22A9 TRPM1 SHANK2 NEGR1 HECTD4 CNGB3 CASKIN1 FBRSL1 DHX9 BCL11A LRFN5 PAK2 NPFFR2 GRIN1 CD99L2 MYH4 MAP1B AUTS2 NR1D1 H2BC11 GRIN2A PEX7 BRINP3 PHF2 ZNF462 KCNJ10 ST7 CDH22 TM9SF4 KDM3A SMG6 PTK7 HLA-DPB1 KCND3 USH2A ELP4 PCDH9 HMGN1 USP30 SDC2 DMD CADM1 ZNF804A DIPK2A ACY1 CARD11 NCOA1 PRPF39 LRRC4C HIVEP3 CHD3 MYH9 EIF4G1 CNTNAP3 SOX6 IRF2BPL MAOB POLR2A CAMK2A OCRL SLC25A12 TAF6 TSC2 CHRNA7 PDK2 GRID2 XPC BACE1 DVL3 PCDHA8 MEGF10 NTRK1 UBE3C GALNT14 PRR12 ZNF548 CMIP KCND2 HCN1 PRKDC DNAH17 FRG1 TEK GPR85 TRPM3 GPC5 DOLK AGTR2 DPYSL3 DNAH10 GLIS1 HNRNPR CHRNB3 SCN4A HEPACAM SLC6A1 MUC12 PYHIN1 FBXL13 TNS2 POLR3A ARHGAP11B SEMA5A FXN RUNX1T1 BRWD3 SCN2A SOX5 SYN2 KLF16 EPC2 DMPK TAOK2 CYFIP1 RAB39B IL1RAPL2 GABRB3 KIF5C KDM3B SYAP1 NLGN3 AP2S1 PPFIA1 ACTN4 KATNAL2 SLC24A2 KDM6B PDE1C ZBTB7A ZC3H11A DST YWHAG NRP2 GRM5 AGAP1 PLAUR AZGP1 WWOX SIK1 KCNC2 NSMCE3 YTHDC2 RAB43 MYH10 SYBU DPP6 RALGAPB TCF7L2 ILF2 ATRX ELAVL3 CSMD1 ANK3 CNTN3 DEPDC5 DLL1 KIF14 ABCA13 MEGF11 TLE3 MED23 KMT2A FLNA NEO1 FCRL6 SMC3 RIMS2 HYDIN OXTR GNAI1 GRIA3 HTR3C PHF12 MNT ADGRL1 CDKL5 TBC1D31 SYT1 TFE3 RAPGEF4 LRP1 SATB1 DIXDC1 NRXN1 GPHN REEP3 EBF3 ALDH1L1 PDE3B CREBBP BCKDK SCN9A GTF2I NEXMIF SLC7A3 HLA-A SLC6A3 PNPLA7 MBD4 CDON ENPP1 FGFR1 RSRC1 KMT5B NAV3 PAX5 CIC KMT2C TRAPPC2L CHMP1A EP400 HERC1 CADPS2 ERBIN SCP2 EXOC3 CERT1 ARNT2 SLC4A10 OR2M4 APBA2 MBD5 GRM7 GIGYF1 PPM1D RIT2 PHF7 HTR3A ADSL KDM5A PDCD1 RASSF5 PAPOLG MYO9B SH3RF1 KCNA2 PTPN11 KCNS3 LMX1B EPHB2 RORB LDLR UIMC1 P4HA2 POGZ ATP2B1 DNMT3A RLIM OTX1 DYDC2 HECW2 PCDHA9 NCOR1 CELF6 GFAP DPP3 SNX5 ALDH1A3 SYCE1 MSR1 SRSF11 ELOVL2 NDUFA5 ALG6 RERE SLC9A9 ANKS1B EEF1A2 UNC79 SAMD11 MECP2 MTHFR DLGAP1 SLC25A27 SLC1A1 CAMK4 CUL3 PPP5C NFE2L3 DRD2 CEP135 USP15 PCDHA1 CCIN SLC35G1 SPAST ABL2 ANXA1 DOCK1 PLN PTPRT MAP1A WDR5 CECR2 ZNF827 WDFY4 CPT2 LNPK CSNK2B SLC35B1 TECTA ASMT PSMD11 SLC7A5 CACNB1 TSPAN7 CACNA1C SLC7A7 PPP2CA QRICH1 PTBP2 KDM1B TMEM39B SIN3A EPHB1 PLEKHA8 ARX SLC38A10 UPF2 CHD8 KMT2E IQSEC2 CUX2 ZFYVE26 PCDHA3 DDHD2 FOXP1 PCDHAC2 PAX6 TM4SF19 TSPAN17 AGMO PEBP4 ABCA10 KIF13B SYNCRIP PLPPR4 RBM27 MSX2 EIF3G H4C3 SCAF4 VAMP2 UNC5D TRIP12 RAD21 METTL26 CLASP1 STK39 NINL PRICKLE2 UBAP2L DPP10 TBC1D5 DSCAM ST8SIA2 HNRNPH2 AMPD1 UNC13A MTSS2 ADRB2 LRFN2 CELF4 RBBP5 TSC1 LEMD3 SNX14 TLK2 GIGYF2 WASF1 PPP2R5D CHD7 RFX3 TSLIG3C FABP4 GPR37 OR52M1 P2RX5 PTCHD1 LZTR1 TRAF7 KDM2A TNRC6B CAT RGS7 POMGNT1 VDR SLC9A6 AHDC1 SYP FOXP2 TCEAL1 SHANK1 RAB11FIP5 GRB10 SPP2 INTS1 ZMYND11 IQGAP3 FBXO11 DLX2 ZNF292 SASH1 MAPK3 SCN1A POT1 SCN8A PRPF8 VEZF1 GRIP1 HNRNPUL2 MAST3 EN2 PPP3CA EXOC6 TERB2 TUBGCP5 DDC HERC2 GABRA4 ZBTB18 APH1A MRTFB ADCY3 ERMN HUWE1 NAA15 PTPRB GRIK4 TBL1X MEF2C FABP5 C4B CAPN12 MED13L DMXL2 NLGN4Y EPHA1 TRIO TRIM23 TTI2 SLC6A4 CTNNB1 LHX2 PLXNA4 MTOR RFX7 PTPN4 ZMYND8 GAS2 RIMS3 SRCAP GPC4 CCNK H4C11 CHKB HDLBP SLC6A8 NIPBL NUP133 FAN1 RNF25 PRODH CPZ RELN ANK2 SATB2 EPPK1 HS3ST5 CDH2 CBX1 TBC1D23 G3BP2 KAT2B TNRC6C GALNT8 BTRC THRA GLRA2 GPC6 HNRNPD DUSP15 TRAPPC6B CDC42BPB AHNAK DHCR7 STX1A XRCC6 HLA-G KDM5B CAMTA2 DNER CTNNA3 CX3CR1 KIZ SNCAIP PON1 SND1 GNB1L MFRP TBL1XR1 PPP2R1B DDX53 THBS1 RPS6KA3 HOMER1 PHF8 PCDH11X INPP1 STYK1 MUC4 DLG1 ABCE1 PABPC1 GRIK5 SKI TBR1 DAPP1 TRPC6 FGA PRKD2 CPEB4 FOXG1 ETFB CCDC91 KIAA0232 SLC22A15 DENR ITGA8 FBN1 CNR1 GABBR2 MYO5A PCCA CD276 RALA TERF2 DIP2C USP9X AVPR1B SYN1 RHOXF1 SLC27A4 WWP1 MTF1 CADM2 RBFOX1 FGF14 KPTN BCORL1 SMURF1 NXF1 KCTD13 DLX6 VASH1 UBN2 CACNA1E CAMK2B SLFN5 MDGA2 CELF2 ASH1L HOXA1 DYDC1 BCAS1 CSNK1G1 LIN7B AGBL4 HLA-B JMJD1C C15orf62 STXBP1 TSHZ3 OFD1 CNTN5 CCDC88C ACE WDFY3 CORO1A SETD5 TBX22 MAP4K1 CACNA1I DMWD MED12L AGO3 TBCEL SORCS3 GATM SHANK3 ARID2 MARK1 SLC1A2 PER1 CLCN4 TRPC5 MEIS2 COL28A1 PREX1 PCDHA5 PAFAH1B2 NF1 DYNC1H1 CYLC2 ARHGAP32 CNTN4 H1-4 GABRG2 TM4SF20 MCPH1 PHRF1 KRR1 SMARCA2 BICRA KDM5C DGKI TOP2B BTAF1 SRPRA POLA2 BICDL1 CADPS NXPH1 UNC80 BIRC6 ZNF385B LAMB1 HDAC4 TGM1 ESRRB NR2F1 PIK3CA KCNK7 FRK TAOK1 CHRM3 FHIT AKAP9 ACTL6B PLCD4 PRUNE2 CHD9 TAF1 GSTM1 C12orf57 SRRM2 DLGAP2 VPS54 CTNND2 PRR14L CIB2 PCCB MYT1L MKX AGAP5 HIVEP2 DOCK8 ATP1A1 MYLK RFX4 NLGN1 SIN3B CHST2 RPL10 NIPA2 PXDN DCC

Column: media-5.xlsx-Sheet1-Unnamed_1
Genes (85): SHOX GABRA3 UPF3B ZMYM3 KDM6A TSPAN7 SMC1A IL1RAPL2 ARX DDX3X AR PCDH11X ATRX AGTR2 SLC6A8 CDKL5 RHOXF1 SYP TBL1X AFF2 PCDH19 RAB39B MECP2 FMR1 OFD1 AP1S2 IL1RAPL1 RLIM DDX53 BRWD3 OPHN1 MAOB HDAC8 HCFC1 SLC7A3 BCORL1 TCEAL1 CLCN4 DMD GPC4 CACNA1F FRMPD4 GLRA2 LAS1L TRPC5 RPL10 KDM5C VSIG4 ASMT SYAP1 PJA1 IQSEC2 HNRNPH2 OCRL NLGN3 ZNF711 CHM CDK16 CASK HUWE1 FAM47A SYN1 TFE3 PTCHD1 SLC9A6 MAOA MSL3 FLNA TBX22 CNKSR2 NAA10 PHF8 USP9X RPS6KA3 GRIA3 ARHGEF9 PLXNA3 WNK3 NLGN4X NEXMIF TAF1 FGF13 SLITRK2 TMLHE CD99L2
